Paper: PMC3113851
Source: Rummagene, which extracts columns of genes from supplementary tables. Genes are given as human symbols even where the study used another organism, and not in the table's order.

Column: pone.0020966.s001.xls-S1-Table_S1_The_lists_of_differentially_expressed_probes_in_A_FSHD-1_myoblasts_B_FSHD-2_myoblasts_C_FSHD-1_myotubes_and_D_FSHD-2_myotubes
Caption: (13 genes, 9 down and 4 up). The four gene lists are reported in **Table S1A**  List of differentially expressed probes in FSHD-1 and FSHD-2 myoblasts (A and B), and in FSHD-1 and FSHD-2 myotubes (C and D).(XLS)  Click here for additional data file
Genes (925): A2M, AAGAB, AASDHPPT, ABCC3, ABCE1, ABCG2, ABITRAM, ABLIM1, ABTB3, ACAT2, ACSF2, ACSS3, ACVR2A, ADAT1, ADCY8, ADRA2A, AFAP1, AFG2A, AGK, AHR, AHSA1, AJAP1, AKR1A1, AKR1B1, ALDH1L2, ALG14, ALKBH8, ALPL, ALYREF, AMD1, AMPD3, AMPH, ANK2, ANKRD23, ANKRD29, ANKRD37, ANLN, ANPEP, AP3S2, AP4E1, AP5M1, APBA1, APEX1, API5, APLN, APOBEC3B, AQP9, ARHGAP11A, ARIH2, ARL2, ARMC6, ARMC9, ASH2L, ASNS, ASNSD1, ASPM, ATAD2, ATAD5, ATE1, ATG16L2, ATL2, ATP1B1, ATP1B3, ATP5PD, ATP6V1C1, ATPSCKMT, AURKA, AURKB, AZIN1, B3GNT5, BAALC, BABAM1, BACE2, BBS5, BCS1L, BDKRB2, BHLHE41, BLM, BLTP3A, BMP2, BMP5, BNIP3, BRCA1, BRCA2, BRD7, BUB1, BUB1B, BYSL, BZW1, BZW2, C18orf54, C1QTNF1, C1R, C1S, C1orf198, C21orf91, C3, C3orf52, C5orf34, C5orf46, CA9, CAAP1, CACNA2D1, CALB2, CAMK2N1, CAVIN2, CBS, CCDC126, CCDC25, CCDC88A, CCDC91, CCL2, CCNA2, CCND1, CCNF, CCNYL1, CCT2, CCT5, CCT6A, CCT7, CD274, CD74, CDC20, CDC25A, CDC25C, CDC42SE2, CDC45, CDC6, CDC7, CDCA2, CDCA5, CDCA8, CDK1, CDK2, CDK4, CEBPG, CEMIP2, CENPE, CENPF, CENPI, CENPN, CENPO, CENPU, CENPW, CEP15, CEP55, CETN2, CFAP69, CFAP97, CGNL1, CHAC1, CHAF1A, CHI3L2, CHMP3, CHP1, CHST6, CIP2A, CITED4, CKAP2L, CLDN11, CLGN, CLMB, CLSPN, CLU, CMKLR2, CNIH3, CNOT7, COA4, COA7, COG4, COL11A1, COL3A1, COL6A1, COLEC12, COMMD1, COPE, COPS7A, COPZ1, CPAP, CPE, CSMD2, CST1, CTH, CTHRC1, CTPS1, CYB561A3, CYB5B, CYP1B1, CYP26B1, CYP27A1, CYP51A1, CYREN, CYRIA, DCAF11, DCAF12, DCAF17, DCK, DCLRE1B, DCN, DCTPP1, DDIAS, DDIT4L, DDX1, DDX21, DDX3X, DENR, DEPDC1, DFFA, DHCR24, DHCR7, DHRS3, DHX33, DIAPH3, DIMT1, DIP2A, DLGAP5, DNA2, DNAJC10, DNAJC11, DNM1L, DNMT1, DNPH1, DOCK10, DOCK2, DPP4, DPYSL4, DR1, DRP2, DSN1, DTD2, DTL, DUSP19, DYNC1LI1, E2F7, ECT2, EFEMP1, EIF2S1, EIF3M, EIF4EBP1, EIF5A2, ELAC1, ELANE, ELOC, ELOVL1, ELOVL3, EME1, ENO2, ENOX1, ENOX2, ENPP5, ENTPD5, EPB41L5, EPC2, EPHB1, EPRS1, EPS15, ERAL1, ERCC6L, ERG28, ERI1, ESCO2, ETS1, EVI5, EXO1, EXOC6, EXOSC2, EXOSC8, EXTL3, EYA1, EYA2, FAABTP, FADS2, FAM151B, FAM162A, FAM204A, FAM20B, FAM20C, FAM219A, FAM229B, FAM32A, FAM50A, FANCA, FANCB, FANCC, FANCD2, FANCI, FANCM, FARSB, FAXDC2, FBLN1, FBXO5, FCGRT, FDFT1, FDPS, FEN1, FER1L6, FGF11, FGF5, FGL2, FHIT, FIBIN, FIRRM, FKTN, FLRT3, FNDC1, FOXM1, FOXN2, FST, FTH1, FTSJ3, FZD5, G6PD, GAA, GABBR2, GABRE, GALNT7, GART, GAS1, GBP2, GDAP1, GET3, GFPT2, GFUS, GINS1, GINS2, GINS4, GJA1, GJC1, GLIPR2, GMNN, GNL3L, GOSR1, GOT1, GPATCH4, GPC4, GPD2, GPNMB, GPX4, GRIA1, GRIA3, GRWD1, GSDMB, GSR, GSS, GTF2IRD1, GTPBP4, GTPBP8, GTSE1, GYG1, H2AZ2, H4C3, HARS1, HAS2, HAX1, HDDC2, HEATR1, HELLS, HELT, HES1, HIGD1A, HILPDA, HINT1, HINT2, HJURP, HLA-DMA, HLA-DRA, HLA-DRB1, HMBOX1, HMGB2, HMGCR, HMGCS1, HMMR, HOXA11, HOXC13, HPD, HSD11B1, HSD17B10, HSPH1, HTR1F, HTR2B, HYOU1, IARS1, ICMT, IDH3A, IDH3B, IDI1, IKZF5, IL11RA, IL13RA2, IL17RD, IMP4, IMPA1, INHBB, INIP, INTS7, IPMK, IPO11, IPO5, IQGAP3, IRF2BP2, ITGA4, IVD, JOSD1, KALRN, KCND2, KCND3, KCNJ15, KCNK1, KCNS3, KCNT2, KCTD11, KDM5D, KIAA0408, KIAA1217, KIF11, KIF14, KIF18A, KIF20B, KIF23, KIF2C, KIF4A, KLHDC3, KLHL18, KNL1, KNTC1, KPNA1, KREMEN1, KRT34, LAMA3, LAMA4, LANCL2, LAPTM4B, LARGE1, LARP1B, LARS1, LDAH, LDLR, LDLRAD3, LGALS3BP, LMNB1, LOX, LOXL2, LPAR4, LPXN, LRRC8C, LSM5, LTV1, LUC7L, LYPLA1, LYSMD2, LZIC, MAFB, MAK16, MAPDA, MAPK6, MAPKAP1, MARS1, MB21D2, MCCC2, MCM10, MCM2, MCM3, MCM4, MCM5, MCM6, MCM7, MCM8, MCRS1, MCUR1, ME1, MED21, MELK, MEMO1, METTL13, MFN2, MIDEAS, MIS12, MKI67, MME, MMP24OS, MMP8, MMS22L, MNMIP1, MOCS2, MOSPD1, MPDU1, MPHOSPH9, MRGPRD, MRPL1, MRPL15, MRPL30, MRPL42, MRPL50, MRPS12, MRPS15, MRTO4, MSH2, MSMO1, MTBP, MTCH2, MTFR1, MTHFD1, MTHFD2, MTIF2, MTMR2, MTMR9, MTPAP, MTRR, MUC1, MUC20, MUSK, MYB, MYC, MYH10, MYO10, MYOD1, N4BP2, NARS1, NARS2, NBN, NCAPG, NCAPG2, NCAPH, NCOA7, NDC80, NDRG1, NEMP1, NEO1, NFIB, NHERF1, NHP2, NIBAN1, NIP7, NLGN4X, NLGN4Y, NMI, NNMT, NOL6, NOL9, NOLC1, NOP16, NOP2, NOP56, NPC1, NPC2, NRG1, NRP2, NSDHL, NUDCD1, NUDT11, NUF2, NUP155, NUP205, NUP43, NXPE3, ODC1, OGFOD1, ORAI2, ORC1, ORC6, P4HA1, PAK1IP1, PARD6G, PARM1, PARPBP, PAWR, PAX3, PBK, PCBD2, PCBP3, PCCB, PCDH9, PCGF5, PCYT2, PDCD1LG2, PDE11A, PDIA6, PDK3, PDLIM5, PDPN, PDZD11, PELI1, PEPD, PER1, PFKFB3, PFKFB4, PGK1, PIEZO2, PKP2, PKP4, PLCL1, PLD5, PLK1, PLK4, PLN, PLRG1, PLXNA2, PLXNB1, PLXNC1, PNN, PNO1, PNPO, PODNL1, PODXL, POLA1, POLA2, POLE2, POLE4, POLQ, POLR2E, POLR3B, POLR3H, POMK, POMP, POP1, POPDC3, PPARGC1A, PPIL1, PPP1CA, PPP1R13L, PPP2CA, PPT1, PRAMEF2, PRC1, PRDX6, PRELID1, PRIM1, PRKAR2A, PRMT3, PRMT5, PROS1, PROX1, PRPS1, PRR11, PRXL2A, PSAT1, PSMB6, PSMC2, PSMC3IP, PSMC4, PSMD1, PSMD6, PSME3, PSPH, PTER, PTPRD, PTPRF, PTPRG, PTPRJ, PTPRN, PTPRU, PUF60, PUS3, PUS7, QRSL1, QTRT2, RAB27B, RAB30, RABL3, RACGAP1, RAD51, RAD51AP1, RADX, RAP1GDS1, RAP2A, RAPGEF4, RASD2, RBBP8, RBL1, RBM23, RBM3, RCBTB1, RDH10, RFC3, RFC4, RFC5, RHBDD1, RIOX2, RMND5A, RNASEH1, RNASEH2A, RNF128, RNF14, RNF144A, RNF180, RNF34, RNF41, RPL7L1, RPLP2, RPP14, RPS13, RPS4X, RRM1, RRM2, RTKN2, RWDD2B, S100A10, SAFB2, SASS6, SCN1B, SDAD1, SDC3, SEL1L3, SEMA3A, SEMA7A, SEPHS1, SERINC2, SERPINB7, SERPINB8, SERPINE1, SERPINF1, SETD7, SGO1, SGO2, SHANK1, SHC3, SHCBP1, SHOC2, SIGLEC15, SKA1, SKA2, SKA3, SLC16A3, SLC1A4, SLC22A17, SLC25A15, SLC25A33, SLC25A37, SLC2A1, SLC31A1, SLC35A4, SLC35F4, SLC38A5, SLC40A1, SLC5A6, SLC6A9, SLC71A1, SLC71A2, SLC7A1, SLC7A11, SLC7A14, SLC7A8, SLC8A1, SLC9B2, SLFN12, SLIRP, SLX4IP, SMAD7, SMC1A, SMC4, SMIM14, SMIM15, SNRNP27, SNTB1, SNX12, SNX17, SNX25, SOCS4, SORBS2, SOX4, SPAG4, SPAG5, SPC24, SPDL1, SPOP, SQLE, SRBD1, SREBF2, SRM, SRP72, SRPRB, SRPX2, SRR, SSBP3, SSC5D, STARD7, STIL, STK38L, STX1B, STYX, SUB1, SUMO1, SUPT4H1, SUV39H1, SYCN, SYNE2, SZRD1, TACC3, TAF9B, TAGLN3, TANC2, TAS2R10, TAS2R3, TAX1BP3, TBC1D8, TBX15, TBX3, TBXA2R, TCF19, TCF7, TCP1, TCTA, TERF1, TES, TEX261, TFB2M, TFDP2, THOC5, TIMELESS, TIMM17A, TIMM8A, TIMP3, TJP2, TLR1, TLR3, TMEM126A, TMEM132B, TMEM219, TMEM267, TMEM43, TMEM64, TMPO, TMTC1, TMTC4, TMX3, TNFRSF10A, TNFRSF11B, TOMM6, TOP2A, TPD52L1, TPP2, TPX2, TRAK2, TRAPPC4, TRAPPC6B, TRIB3, TRIM37, TRIM49B, TRIM9, TRIP13, TRPA1, TRPV3, TRUB1, TRUB2, TSEN15, TSHR, TSPAN2, TTK, TTL, TTPAL, TXNRD1, TYW2, TYW3, UACA, UBALD2, UBASH3B, UBE2F, UBE2J1, UBE2T, UBE2W, UBLCP1, UBR7, UBXN8, UCK2, UEVLD, UFC1, UHMK1, UPF3B, UQCR11, UQCRB, UQCRFS1, UQCRH, URB2, USP1, USP14, USP16, USP39, USP5, USP6NL, UST, UTP11, UTP14A, UTP15, UTP20, UTP4, UTY, VAMP7, VRK1, VWA5A, VWCE, WARS1, WDHD1, WDR12, WDR27, WDR74, WDR77, WSB1, WWP2, XRCC2, YTHDF3, YWHAB, ZBTB25, ZC3H12C, ZCCHC17, ZCCHC2, ZFP36L1, ZFX, ZGRF1, ZMIZ1, ZMYND8, ZNF121, ZNF28, ZNF32, ZNF337, ZNF33A, ZNF35, ZNF395, ZNF404, ZNF410, ZNF468, ZNF480, ZNF501, ZNF521, ZNF562, ZWILCH

Column: pone.0020966.s001.xls-S1-Unnamed_1
Genes (931): A2M, AASDHPPT, ABCC3, ABCE1, ABCG2, ABITRAM, ABLIM1, ABTB3, ACAT2, ACSF2, ACSS3, ACVR2A, ADAT1, ADCY8, ADRA2A, ADSL, AFAP1, AFG2A, AGK, AHR, AHSA1, AJAP1, AKR1A1, AKR1B1, ALDH1L2, ALG14, ALKBH8, ALPL, ALYREF, AMD1, AMPD3, AMPH, ANK2, ANKRD23, ANKRD29, ANKRD37, ANLN, ANPEP, AP3S2, AP4E1, AP5M1, APBA1, APEX1, API5, APLN, APOBEC3B, AQP9, ARHGAP11A, ARIH2, ARL2, ARMC6, ARMC9, ASH2L, ASNS, ASNSD1, ASPM, ATAD2, ATAD5, ATE1, ATG16L2, ATL2, ATP1B1, ATP1B3, ATP5PD, ATP6V1C1, ATPSCKMT, AURKA, AURKB, AZIN1, B3GNT5, BAALC, BABAM1, BACE2, BBS5, BCS1L, BDKRB2, BHLHE41, BLM, BLTP3A, BMP2, BMP5, BNIP3, BRCA1, BRCA2, BRD7, BUB1, BUB1B, BYSL, BZW1, BZW2, C18orf54, C1QTNF1, C1S, C1orf198, C21orf91, C3, C3orf52, C5orf34, C5orf46, CA9, CAAP1, CACNA2D1, CALB2, CAMK2N1, CAVIN2, CBS, CCDC126, CCDC25, CCDC88A, CCDC91, CCL2, CCNA2, CCND1, CCNF, CCNYL1, CCT2, CCT5, CCT6A, CCT7, CD274, CD74, CDC20, CDC25A, CDC25C, CDC42SE2, CDC45, CDC6, CDC7, CDCA2, CDCA5, CDCA8, CDK2, CDK4, CEBPG, CEMIP2, CENPE, CENPF, CENPI, CENPN, CENPO, CENPU, CENPW, CEP15, CEP55, CETN2, CFAP69, CFAP97, CGNL1, CHAC1, CHAF1A, CHI3L2, CHST6, CIP2A, CITED4, CKAP2L, CLDN11, CLGN, CLMB, CLSPN, CLU, CMKLR2, CNIH3, CNOT7, COA4, COA7, COG4, COL11A1, COL3A1, COL6A1, COLEC12, COMMD1, COPE, COPS7A, COPZ1, CPAP, CPE, CSMD2, CST1, CTH, CTHRC1, CTPS1, CYB561A3, CYB5B, CYP1B1, CYP26B1, CYP27A1, CYP51A1, CYREN, CYRIA, DCAF11, DCAF12, DCAF17, DCK, DCLRE1B, DCN, DCTPP1, DDIAS, DDIT4L, DDX1, DDX21, DDX3X, DENR, DEPDC1, DFFA, DHCR24, DHCR7, DHRS3, DHX33, DIAPH3, DIMT1, DIP2A, DLGAP5, DNA2, DNAJC10, DNAJC11, DNM1L, DNMT1, DNPH1, DOCK10, DOCK2, DPP4, DPYSL4, DR1, DRP2, DSN1, DTD2, DTL, DUSP19, DYNC1LI1, E2F7, ECT2, EFEMP1, EIF2S1, EIF3M, EIF4EBP1, EIF5A2, EIF6, ELAC1, ELANE, ELOC, ELOVL1, ELOVL3, EME1, ENO2, ENOX1, ENOX2, ENPP5, ENTPD5, EPB41L5, EPC2, EPHB1, EPRS1, EPS15, ERAL1, ERCC6L, ERG28, ERI1, ESCO2, ETS1, EVI5, EXO1, EXOC6, EXOSC2, EXOSC8, EXTL3, EYA1, EYA2, FAABTP, FADS2, FAM151B, FAM162A, FAM204A, FAM20B, FAM20C, FAM219A, FAM229B, FAM32A, FAM50A, FANCA, FANCB, FANCC, FANCD2, FANCI, FANCM, FARSB, FAXDC2, FBLN1, FBXO5, FCGRT, FDFT1, FDPS, FEN1, FER1L6, FGF11, FGF5, FGL2, FHIT, FIBIN, FIRRM, FKTN, FLRT3, FNDC1, FOXM1, FOXN2, FST, FTH1, FTSJ3, FZD5, G6PD, GAA, GABBR2, GABRE, GALNT7, GART, GAS1, GBP2, GDAP1, GET3, GFPT2, GFUS, GINS1, GINS2, GINS4, GJA1, GJC1, GLIPR2, GMNN, GNL3L, GOSR1, GOT1, GPATCH4, GPC4, GPD2, GPNMB, GPX4, GRIA1, GRIA3, GRWD1, GSDMB, GSR, GSS, GTF2IRD1, GTPBP4, GTPBP8, GTSE1, GYG1, H2AC12, H2AC15, H2AC4, H2AZ2, H2BC3, H3C1, H3C10, H3C8, H4C13, H4C3, HARS1, HAS2, HAX1, HDDC2, HEATR1, HELLS, HELT, HES1, HIGD1A, HINT1, HINT2, HJURP, HLA-DMA, HLA-DRA, HLA-DRB1, HMBOX1, HMGB2, HMGCR, HMGCS1, HMMR, HOXA11, HOXC13, HPD, HSD11B1, HSD17B10, HSPH1, HTR1F, HTR2B, HYOU1, IARS1, ICMT, IDH3A, IDH3B, IDI1, IKZF5, IL11RA, IL13RA2, IL17RD, IMP4, IMPA1, INHBB, INIP, INTS7, IPMK, IPO11, IPO5, IQGAP3, IRF2BP2, ITGA4, IVD, JOSD1, KALRN, KCND2, KCND3, KCNJ15, KCNK1, KCNS3, KCNT2, KCTD11, KDM5D, KIAA1217, KIF11, KIF14, KIF18A, KIF20B, KIF23, KIF2C, KIF4A, KIFC1, KLHDC3, KLHL18, KNL1, KNTC1, KPNA1, KREMEN1, KRT34, LAMA3, LAMA4, LANCL2, LAPTM4B, LARGE1, LARP1B, LARS1, LDAH, LDLR, LDLRAD3, LGALS3BP, LMNB1, LOX, LOXL2, LPAR4, LPXN, LRRC8C, LSM5, LTV1, LUC7L, LYN, LYPLA1, LYSMD2, LZIC, MAFB, MAK16, MAPDA, MAPK6, MAPKAP1, MB21D2, MCCC2, MCM10, MCM2, MCM3, MCM4, MCM5, MCM6, MCM7, MCM8, MCRS1, MCUR1, ME1, MED21, MELK, MEMO1, METTL13, MFN2, MIDEAS, MIS12, MKI67, MME, MMP8, MMS22L, MNMIP1, MOCS2, MOSPD1, MPDU1, MPHOSPH9, MRGPRD, MRPL1, MRPL15, MRPL30, MRPL42, MRPL50, MRPS12, MRPS15, MRTO4, MSH2, MSMO1, MTBP, MTCH2, MTCL3, MTFR1, MTHFD1, MTHFD2, MTIF2, MTMR2, MTMR9, MTPAP, MTRR, MUC1, MUC20, MUSK, MYB, MYC, MYH10, MYO10, MYOD1, N4BP2, NARS1, NARS2, NBN, NCAPG2, NCAPH, NCOA7, NDC80, NDRG1, NEMP1, NEO1, NFIB, NHERF1, NHP2, NIBAN1, NIP7, NLGN4X, NLGN4Y, NMI, NNMT, NOL6, NOL9, NOLC1, NOP16, NOP2, NOP56, NPC1, NPC2, NRG1, NRP2, NSDHL, NUDCD1, NUDT11, NUF2, NUP155, NUP205, NUP43, NXF2, NXPE3, ODC1, OGFOD1, ORAI2, ORC1, ORC6, P4HA1, PAK1IP1, PARD6G, PARPBP, PAWR, PAX3, PBK, PCBD2, PCBP3, PCCB, PCDH9, PCDHGA3, PCGF5, PCYT2, PDCD1LG2, PDE11A, PDIA6, PDK3, PDLIM5, PDPN, PDZD11, PELI1, PEPD, PER1, PFKFB3, PFKFB4, PGK1, PIEZO2, PIGW, PKP2, PLCL1, PLD5, PLK1, PLK4, PLN, PLRG1, PLXNA2, PLXNB1, PLXNC1, PNN, PNO1, PNPO, PODNL1, PODXL, POLA1, POLA2, POLE2, POLE4, POLQ, POLR2E, POLR3B, POLR3H, POMP, POP1, POPDC3, PPARGC1A, PPIL1, PPP1CA, PPP1R13L, PPP2CA, PPT1, PRAMEF2, PRC1, PRDX6, PRELID1, PRIM1, PRKAR2A, PRMT3, PRMT5, PROS1, PROX1, PRPS1, PRR11, PSAT1, PSMB6, PSMC2, PSMC3IP, PSMC4, PSMD1, PSMD6, PSME3, PSPH, PTER, PTPRD, PTPRF, PTPRG, PTPRJ, PTPRN, PTPRU, PUF60, PUS3, PUS7, QRSL1, QTRT2, RAB27B, RAB30, RABL3, RACGAP1, RAD51, RAD51AP1, RADX, RAP1GDS1, RAP2A, RAPGEF4, RASD2, RBBP8, RBL1, RBM23, RBM3, RCBTB1, RDH10, RFC3, RFC4, RFC5, RHBDD1, RIOX2, RMND5A, RNASE4, RNASEH1, RNASEH2A, RNF103, RNF128, RNF14, RNF144A, RNF180, RNF34, RNF41, RPL7L1, RPLP2, RPP14, RPS13, RPS4X, RRM1, RRM2, RTKN2, RWDD2B, S100A10, SAFB2, SASS6, SCN1B, SDAD1, SDC3, SEMA3A, SEMA7A, SEPHS1, SERINC2, SERPINB7, SERPINB8, SERPINE1, SERPINF1, SETD7, SGO1, SGO2, SHANK1, SHC3, SHCBP1, SHLD2, SHOC2, SIGLEC15, SKA1, SKA2, SKA3, SLC16A3, SLC1A4, SLC22A17, SLC25A15, SLC25A33, SLC25A37, SLC2A1, SLC31A1, SLC35A4, SLC35F4, SLC38A5, SLC40A1, SLC5A6, SLC6A9, SLC71A1, SLC71A2, SLC7A1, SLC7A11, SLC7A14, SLC7A8, SLC8A1, SLC9B2, SLFN12, SLIRP, SLX4IP, SMAD7, SMC1A, SMC4, SMIM14, SMIM15, SNRNP27, SNTB1, SNX12, SNX17, SNX25, SOCS4, SOD2, SORBS2, SOX4, SPAG4, SPAG5, SPC24, SPDL1, SPOP, SQLE, SRBD1, SREBF2, SRM, SRP72, SRPRB, SRPX2, SRR, SSBP3, STARD7, STIL, STK38L, STX1B, STYX, SUB1, SUMO1, SUPT4H1, SUV39H1, SYCN, SYNE2, SZRD1, TACC3, TAF9B, TAGLN3, TANC2, TAS2R10, TAS2R3, TAX1BP3, TBC1D8, TBX15, TBX3, TBXA2R, TCF19, TCF7, TCP1, TCTA, TERF1, TES, TEX261, TFB2M, TFDP2, THOC5, TIMELESS, TIMM17A, TIMM8A, TIMP3, TJP2, TLR1, TLR3, TMEM126A, TMEM132B, TMEM219, TMEM254, TMEM267, TMEM43, TMEM64, TMPO, TMTC1, TMTC4, TMX3, TNFRSF10A, TNFRSF11B, TOMM6, TOP2A, TPD52L1, TPP2, TPX2, TRAK2, TRAPPC4, TRAPPC6B, TRIB3, TRIM37, TRIM9, TRIP13, TRPA1, TRPV3, TRUB1, TRUB2, TSEN15, TSHR, TSPAN2, TTK, TTL, TTPAL, TXNRD1, TYW2, TYW3, UACA, UBALD2, UBASH3B, UBE2F, UBE2J1, UBE2T, UBE2W, UBLCP1, UBR7, UBXN8, UCK2, UEVLD, UFC1, UHMK1, UHRF1, UPF3B, UQCR11, UQCRB, UQCRFS1, UQCRH, URB2, USP1, USP14, USP16, USP39, USP5, USP6NL, UST, UTP11, UTP14A, UTP15, UTP20, UTP4, UTY, VAMP7, VRK1, VWA5A, VWCE, WARS1, WDHD1, WDR12, WDR27, WDR74, WDR77, WSB1, WWP2, XRCC2, YTHDF3, YWHAB, ZBTB25, ZC3H12C, ZCCHC17, ZCCHC2, ZFP36L1, ZFX, ZGRF1, ZMIZ1, ZMYND8, ZNF121, ZNF224, ZNF28, ZNF32, ZNF337, ZNF33A, ZNF35, ZNF395, ZNF404, ZNF410, ZNF468, ZNF480, ZNF501, ZNF521, ZNF562, ZWILCH
